Gene lists read by software from the paper's tables and supplementary files (Rummagene). Names were converted to human gene symbols, whatever the organism studied; row order is not kept.

Genes (15): ARHGAP36, ATP1B4, C6orf136, FAM171A1, GPCPD1, HOXB2, KLF5, MT1X, MT2A, NEDD1, RXRG, SCN4B, TGFBR3, TXNIP, ZNF415
Column: BMRI2022-7483911.nxml--Gene_symbol
Caption: The specific information on the diagnostic efficacy of 15 hub genes is shown in **Table 3**  Evaluation of hub gene diagnostic capabilitiesFAM171A1ZNF415MT1XC6orf136GPCPD1RXRGARHGAP36SCN4BHOXB2ATP1B4NEDD1TGFBR3MT2AKLF5TXNIP

Paper: PMC9489359
